Paper: PMC12808239
Gene lists read by software from the paper's tables and supplementary files (Rummagene). Names were converted to human gene symbols, whatever the organism studied; row order is not kept.

Column: 41467_2025_67262_MOESM1_ESM.pdf-1-CXCR2
Genes (7): CPA3, CSF3R, CD68, TPSAB1, FCGR3B, KIT, C1QB

Column: 41467_2025_67262_MOESM1_ESM.pdf-3-VEGFA
Genes (10): FABP4, ACP5, CXCL10, CHI3L1, CTSK, CD1C, SPP1, CXCL1, CLEC9A, FCER1A

Column: 41467_2025_67262_MOESM1_ESM.pdf-3-NCAM1
Genes (11): XCL1, RORC, CD3E, IL4I1, CD3D, TNF, FGFBP2, FCGR3A, CX3CR1, KLRC1, LIF
